Source: Rummagene, which extracts columns of genes from supplementary tables. Genes are given as human symbols even where the study used another organism, and not in the table's order.

Genes (158): AARS1, ABCC9, ABHD5, ACOX2, ACSL4, ADD3, AGPAT2, AMPD2, ANO5, AP3B1, AP3B2, APP, ARHGEF6, ARHGEF9, AUH, BICD2, BIN1, CACNA1C, CACNA1G, CASQ2, CC2D1A, CHMP1A, COQ8A, COX6A1, CRYAB, CSTA, CSTB, CTNNA3, CTNNB1, CTSD, CUL4B, CYP4F22, DDX3X, DGUOK, DLL4, DMD, DNAJB6, DNAJC19, DPY19L2, DSC2, DTNA, DUSP6, DYRK1A, DYRK1B, DYSF, EDNRB, EEF1A2, EGLN1, EGR2, EHMT1, ELOVL5, EPAS1, EPCAM, FBN1, FGF17, FLI1, FTL, FUS, GDI1, GFPT1, GJA1, GJB1, GJC2, GPD1L, GPSM2, GPT2, HARS1, HNRNPU, HYCC1, IDH2, IMPA1, IQSEC2, JAG1, JPH2, JUP, KAT6A, KCNC3, KCNK3, KIF1A, KIF21A, KIF2A, LAMA2, LAMB1, MASP2, MED13L, MFN2, MID1, MYO7A, NAGA, NBEAL2, NDE1, NDST1, NIPAL4, PACS1, PCDH19, PDE8B, PDGFRB, PER2, PFN1, PGM1, PHF8, PIK3CA, PMM2, PNPLA6, PPP2R1A, PRDM16, PRKAG2, PRKAR1A, PRKG1, PSEN1, PSEN2, PTPN11, PYCR2, RIT1, ROR2, RRM2B, RYR1, RYR2, SCN5A, SEC23B, SGCD, SGCG, SLC11A2, SLC20A2, SLC25A12, SLC25A22, SLC35A2, SLC39A8, SMAD6, SMARCA4, SNCA, SPRY4, SPTLC2, STIM1, SUCLA2, SYNJ1, TBL1XR1, TFR2, THRA, TNNC1, TNNI3, TOR1A, TRIM2, TRIO, TRPV4, TSPAN7, TUBG1, TUSC3, TWIST2, UBE2A, UCHL1, UPF3B, USP9X, USP9Y, VAPB, WDR45, ZBTB18, ZNF423
Column: mmc2.xlsx-Disease_table_single_paralog-Table_S1_Diseases_disease-causing_genes_and_susceptible_tissues; mmc2.xlsx-Disease_table_single_paralog-Unnamed_1
Caption: Supplementary data 2

Genes (137): ABCC2, ACTA1, ACTA2, ACTC1, ACTN1, ACTN2, ACVRL1, AKR1C2, AKT1, ANO6, AP1S2, ATL1, ATL3, ATP2A2, ATP6V0A2, AURKC, B4GALT1, BRWD3, CACNB2, CACNB4, CALM1, CAPN1, CAPN3, CCND2, CFL2, CHD7, CLCN4, COL1A1, CSNK1D, DES, DLG3, DNM1, DNM2, DOCK6, DOCK7, ENPP1, ERBB2, ERBB4, EYA4, FCN3, FGF12, FGF14, FGFR1, FGFR2, FLNA, FLNC, FLRT3, GNAI2, GNAO1, GNB1, GRIK2, HK1, HNRNPA1, HNRNPDL, HSPA9, ITM2B, ITPR1, JAK2, KCND3, KCNJ2, KDM5C, KIF5A, KRAS, KRT1, KRT10, LGI1, LIMS2, LMNA, MAPRE2, MEF2C, MITF, MTM1, MTMR2, MYH11, MYH3, MYH7, MYH9, MYL2, MYL3, MYO5A, NDRG1, NF2, NLGN4X, NONO, NOTCH1, NOTCH2, NOTCH3, NRAS, OPHN1, PAK3, PANK2, PDE4D, PIK3R2, PLCB1, PMP22, PPARG, PPP2R2B, PPP2R5D, PRPS1, PURA, RAB27A, RAB39B, RAB7A, REEP1, RPS6KA3, SCN4A, SERPINB8, SLC1A3, SLC25A4, SLC2A1, SLC6A8, SLC9A6, SNAI2, SNTA1, SOX10, SOX9, SPTBN2, STX1B, STXBP1, SYNGAP1, TF, TGFB2, TGFB3, TGFBR1, TNIK, TNNT1, TNNT2, TPM1, TUBB, TUBB2A, TUBB4A, UBQLN2, VAMP1, VLDLR, WNT5A, ZDHHC9, ZNF711
Column: mmc2.xlsx-Multiple_paralogs-Table_S1_Diseases_disease-causing_genes_and_susceptible_tissues; mmc2.xlsx-Multiple_paralogs-Unnamed_1
Caption: Supplementary data 2

Genes (295): AARS1, ABCC2, ABCC9, ABHD5, ACOX2, ACSL4, ACTA1, ACTA2, ACTC1, ACTN1, ACTN2, ACVRL1, ADD3, AGPAT2, AKR1C2, AKT1, AMPD2, ANO5, ANO6, AP1S2, AP3B1, AP3B2, APP, ARHGEF6, ARHGEF9, ATL1, ATL3, ATP2A2, ATP6V0A2, AUH, AURKC, B4GALT1, BICD2, BIN1, BRWD3, CACNA1C, CACNA1G, CACNB2, CACNB4, CALM1, CAPN1, CAPN3, CASQ2, CC2D1A, CCND2, CFL2, CHD7, CHMP1A, CLCN4, COL1A1, COQ8A, COX6A1, CRYAB, CSNK1D, CSTA, CSTB, CTNNA3, CTNNB1, CTSD, CUL4B, CYP4F22, DDX3X, DES, DGUOK, DLG3, DLL4, DMD, DNAJB6, DNAJC19, DNM1, DNM2, DOCK6, DOCK7, DPY19L2, DSC2, DTNA, DUSP6, DYRK1A, DYRK1B, DYSF, EDNRB, EEF1A2, EGLN1, EGR2, EHMT1, ELOVL5, ENPP1, EPAS1, EPCAM, ERBB2, ERBB4, EYA4, FBN1, FCN3, FGF12, FGF14, FGF17, FGFR1, FGFR2, FLI1, FLNA, FLNC, FLRT3, FTL, FUS, GDI1, GFPT1, GJA1, GJB1, GJC2, GNAI2, GNAO1, GNB1, GPD1L, GPSM2, GPT2, GRIK2, HARS1, HK1, HNRNPA1, HNRNPDL, HNRNPU, HSPA9, HYCC1, IDH2, IMPA1, IQSEC2, ITM2B, ITPR1, JAG1, JAK2, JPH2, JUP, KAT6A, KCNC3, KCND3, KCNJ2, KCNK3, KDM5C, KIF1A, KIF21A, KIF2A, KIF5A, KRAS, KRT1, KRT10, LAMA2, LAMB1, LGI1, LIMS2, LMNA, MAPRE2, MASP2, MED13L, MEF2C, MFN2, MID1, MITF, MTM1, MTMR2, MYH11, MYH3, MYH7, MYH9, MYL2, MYL3, MYO5A, MYO7A, NAGA, NBEAL2, NDE1, NDRG1, NDST1, NF2, NIPAL4, NLGN4X, NONO, NOTCH1, NOTCH2, NOTCH3, NRAS, OPHN1, PACS1, PAK3, PANK2, PCDH19, PDE4D, PDE8B, PDGFRB, PER2, PFN1, PGM1, PHF8, PIK3CA, PIK3R2, PLCB1, PMM2, PMP22, PNPLA6, PPARG, PPP2R1A, PPP2R2B, PPP2R5D, PRDM16, PRKAG2, PRKAR1A, PRKG1, PRPS1, PSEN1, PSEN2, PTPN11, PURA, PYCR2, RAB27A, RAB39B, RAB7A, REEP1, RIT1, ROR2, RPS6KA3, RRM2B, RYR1, RYR2, SCN4A, SCN5A, SEC23B, SERPINB8, SGCD, SGCG, SLC11A2, SLC1A3, SLC20A2, SLC25A12, SLC25A22, SLC25A4, SLC2A1, SLC35A2, SLC39A8, SLC6A8, SLC9A6, SMAD6, SMARCA4, SNAI2, SNCA, SNTA1, SOX10, SOX9, SPRY4, SPTBN2, SPTLC2, STIM1, STX1B, STXBP1, SUCLA2, SYNGAP1, SYNJ1, TBL1XR1, TF, TFR2, TGFB2, TGFB3, TGFBR1, THRA, TNIK, TNNC1, TNNI3, TNNT1, TNNT2, TOR1A, TPM1, TRIM2, TRIO, TRPV4, TSPAN7, TUBB, TUBB2A, TUBB4A, TUBG1, TUSC3, TWIST2, UBE2A, UBQLN2, UCHL1, UPF3B, USP9X, USP9Y, VAMP1, VAPB, VLDLR, WDR45, WNT5A, ZBTB18, ZDHHC9, ZNF423, ZNF711
Column: mmc2.xlsx-Homology_information-Table_S1_Diseases_disease-causing_genes_and_susceptible_tissues; mmc2.xlsx-Homology_information-Unnamed_1
Caption: Supplementary data 2

Genes (506): AARS2, ABCC1, ABCC3, ABCC8, ABHD4, ACOX1, ACSL3, ACTA1, ACTA2, ACTB, ACTC1, ACTG1, ACTG2, ACTN1, ACTN2, ACTN4, ACTR1A, ACTR1B, ACTR2, ACTRT3, ACVR1, ACVR1B, ACVR1C, ACVRL1, ADD1, AGPAT1, AKR1A1, AKR1B1, AKR1B10, AKR1C1, AKR1C3, AKR1E2, AKT2, AKT3, AMPD3, AMPH, ANO4, ANO5, ANO6, AP1S1, AP1S3, AP2S1, AP3B1, AP3B2, APLP2, ARHGAP10, ARHGAP26, ARHGAP42, ARHGEF4, ARHGEF7, ATL1, ATL2, ATL3, ATP2A1, ATP2A3, ATP6V0A1, AURKA, AURKB, B4GALT2, B4GALT3, BICD1, BMPR1A, BMPR1B, BRWD1, CACNA1D, CACNA1H, CACNB1, CACNB2, CACNB3, CACNB4, CALM2, CALM3, CALML5, CAPN1, CAPN11, CAPN12, CAPN2, CAPN3, CAPN8, CASQ1, CC2D1B, CCND1, CCND3, CETN2, CFL1, CHD6, CHD8, CHD9, CHMP1B, CLCN3, CLCN5, COL1A2, COL3A1, COL5A2, COQ8B, COX6A2, CSNK1A1, CSNK1E, CSNK1G1, CSNK1G2, CSNK1G3, CSTA, CSTB, CTNNA1, CTNNB1, CUL4A, CYP4F12, DAB2IP, DCK, DDX3Y, DLG1, DLG2, DLG4, DLL1, DNAJB2, DNAJC15, DNM1, DNM2, DNM3, DOCK6, DOCK7, DOCK8, DPY19L1, DSC3, DSTN, DTNB, DUSP7, DYRK1A, DYRK1B, ECHDC2, EDNRA, EEF1A1, EGFR, EGLN2, EGR3, EHMT2, ELOVL2, EMP1, EMP2, EMP3, ENPP2, ENPP3, ERBB2, ERBB3, ERBB4, ERG, EWSR1, EYA1, EYA2, EYA3, EZR, FBN2, FCN1, FCN2, FGF11, FGF13, FGF18, FGFR1, FGFR2, FGFR3, FGFR4, FLNA, FLNB, FLNC, FLRT1, FLRT2, FTH1, GDI2, GFAP, GFPT2, GJA4, GJB2, GJC1, GLA, GNA11, GNA13, GNA14, GNA15, GNAI1, GNAI2, GNAI3, GNAO1, GNAQ, GNAZ, GNB2, GNB3, GNB4, GNB5, GPD1, GPSM1, GPT, GRIK3, GRIK5, HARS2, HIF1A, HK2, HK3, HKDC1, HNRNPA1L2, HNRNPA1L3, HNRNPA2B1, HNRNPA3, HNRNPAB, HNRNPD, HNRNPUL1, HRAS, HSPA1A, HSPA1B, HSPA1L, HSPA2, HSPA5, HSPA6, HSPA8, HSPB6, HYCC2, IDH1, IMPA2, INA, IQSEC1, ITM2A, ITM2C, ITPR2, ITPR3, JAG2, JAK1, JAK3, JPH1, JUP, KALRN, KAT6B, KCNC4, KCND1, KCND2, KCNJ11, KCNJ12, KCNJ14, KCNJ8, KCNK15, KDM5A, KDM5B, KDM5D, KIF1B, KIF21B, KIF2C, KIF5B, KIF5C, KRAS, KRT13, KRT14, KRT15, KRT16, KRT17, KRT2, KRT4, KRT5, KRT6A, KRT8, LAMA1, LAMB2, LDLR, LGI2, LGI4, LIMS1, LMNB1, LMNB2, LRP8, LTF, MAGT1, MAP4K4, MAPRE1, MAPRE3, MASP1, MECOM, MED13, MEF2A, MEF2D, MELTF, MFN1, MID2, MINK1, MRAS, MSN, MTM1, MTMR1, MTMR2, MYH10, MYH11, MYH14, MYH3, MYH7, MYH7B, MYH9, MYL12A, MYL12B, MYL4, MYL5, MYL6, MYL6B, MYL7, MYL9, MYO5B, MYO5C, MYO7B, MYOF, NAPSA, NBEAL1, NDEL1, NDRG2, NDRG3, NDRG4, NDST2, NIPA2, NLGN1, NLGN2, NLGN3, NLGN4Y, NOTCH1, NOTCH2, NOTCH3, NRAS, PACS2, PAK1, PAK2, PANK1, PANK3, PCDH17, PDE4A, PDE4B, PDE4C, PDE8A, PDGFRA, PER1, PFN2, PGM5, PHF2, PHIP, PIK3CB, PIK3R1, PIK3R3, PLCB2, PLCB3, PMM1, PNPLA7, PPARA, PPARD, PPP2R1B, PPP2R2A, PPP2R2D, PPP2R5A, PPP2R5B, PPP2R5C, PPP2R5E, PRKAG1, PRKAR1B, PRKG2, PRPH, PRPS2, PRPSAP2, PSEN1, PSEN2, PSPC1, PTPN6, PURB, PURG, PYCR1, RAB27B, RAB8A, RAB8B, RAB9A, RAB9B, RALA, RALB, RAP1A, RAP1B, RAP2A, RAP2B, RAP2C, RASAL2, RDX, REEP2, REEP3, REEP4, ROR1, RPS6KA1, RPS6KA2, RPS6KA4, RPS6KA5, RPS6KA6, RRAS, RRAS2, RRM2, RYR3, SCN3A, SCN7A, SEC23A, SERPINB1, SERPINB6, SERPINB9, SFPQ, SGCD, SGCG, SLC11A1, SLC1A1, SLC1A4, SLC1A5, SLC1A7, SLC20A1, SLC25A13, SLC25A18, SLC25A5, SLC25A6, SLC2A3, SLC2A4, SLC2A5, SLC35A3, SLC39A14, SLC6A1, SLC6A12, SLC6A13, SLC6A6, SLC9A7, SLC9A9, SMAD7, SMARCA2, SNAI1, SNAI3, SNCG, SNTB1, SNTB2, SOX10, SOX8, SOX9, SPRY1, SPTB, SPTBN1, SPTBN4, SPTLC3, STIM2, STX1A, STX2, STX3, STX4, STXBP2, STXBP3, SUCLG2, SYNJ2, TACSTD2, TBL1X, TCIRG1, TFE3, TFEB, TFRC, TGFB1, TGFB2, TGFB3, TGFBR1, THRB, TNNC2, TNNI2, TNNT1, TNNT2, TNNT3, TOR1B, TPM2, TPM3, TPM4, TRIM3, TRPV1, TSPAN6, TUBA1A, TUBA1B, TUBA3D, TUBA4A, TUBB, TUBB2A, TUBB2B, TUBB3, TUBB4A, TUBB4B, TUBB6, TUBG2, TWIST1, UBE2B, UBQLN1, UBQLN4, UCHL3, UPF3A, USP9X, USP9Y, UTRN, VAMP2, VAMP3, VAPA, VIM, WDR45B, WNT2, WNT2B, WNT3, WNT4, WNT5B, ZBTB42, ZDHHC14, ZDHHC18, ZFX, ZFY, ZNF521
Column: mmc2.xlsx-Homology_information-Unnamed_2
Caption: Supplementary data 2

Genes (504): AARS2, ABCC1, ABCC3, ABCC8, ABHD4, ACOX1, ACSL3, ACTA1, ACTA2, ACTB, ACTC1, ACTG1, ACTG2, ACTN1, ACTN2, ACTN4, ACTR1A, ACTR1B, ACTR2, ACTRT3, ACVR1, ACVR1B, ACVR1C, ACVRL1, ADD1, AGPAT1, AKR1A1, AKR1B1, AKR1B10, AKR1C1, AKR1C3, AKR1E2, AKT2, AKT3, AMPD3, AMPH, ANO4, ANO5, ANO6, AP1S1, AP1S3, AP2S1, AP3B1, AP3B2, APLP2, ARHGAP10, ARHGAP26, ARHGAP42, ARHGEF4, ARHGEF7, ATL1, ATL2, ATL3, ATP2A1, ATP2A3, ATP6V0A1, AURKA, AURKB, B4GALT2, B4GALT3, BICD1, BMPR1A, BMPR1B, BRWD1, CACNA1D, CACNA1H, CACNB1, CACNB2, CACNB3, CACNB4, CALM2, CALM3, CALML5, CAPN1, CAPN11, CAPN12, CAPN2, CAPN3, CAPN8, CASQ1, CC2D1B, CCND1, CCND3, CETN2, CFL1, CHD6, CHD8, CHD9, CHMP1B, CLCN3, CLCN5, COL1A2, COL3A1, COL5A2, COQ8B, COX6A2, CSNK1A1, CSNK1E, CSNK1G1, CSNK1G2, CSNK1G3, CSTA, CSTB, CTNNA1, CTNNB1, CUL4A, CYP4F12, DAB2IP, DCK, DDX3Y, DLG1, DLG2, DLG4, DLL1, DNAJB2, DNAJC15, DNM1, DNM2, DNM3, DOCK6, DOCK7, DOCK8, DPY19L1, DSC3, DSTN, DTNB, DUSP7, DYRK1A, DYRK1B, ECHDC2, EDNRA, EEF1A1, EGFR, EGLN2, EGR3, EHMT2, ELOVL2, EMP1, EMP2, EMP3, ENPP2, ENPP3, ERBB2, ERBB3, ERBB4, ERG, EWSR1, EYA1, EYA2, EYA3, EZR, FBN2, FCN1, FCN2, FGF11, FGF13, FGF18, FGFR1, FGFR2, FGFR3, FGFR4, FLNA, FLNB, FLNC, FLRT1, FLRT2, FTH1, GDI2, GFAP, GFPT2, GJA4, GJB2, GJC1, GLA, GNA11, GNA13, GNA14, GNA15, GNAI1, GNAI2, GNAI3, GNAO1, GNAQ, GNAZ, GNB2, GNB3, GNB4, GNB5, GPD1, GPSM1, GPT, GRIK3, GRIK5, HARS2, HIF1A, HK2, HK3, HKDC1, HNRNPA1L2, HNRNPA1L3, HNRNPA2B1, HNRNPA3, HNRNPAB, HNRNPD, HNRNPUL1, HRAS, HSPA1A, HSPA1B, HSPA1L, HSPA2, HSPA5, HSPA6, HSPA8, HSPB6, HYCC2, IDH1, IMPA2, INA, IQSEC1, ITM2A, ITM2C, ITPR2, ITPR3, JAG2, JAK1, JAK3, JPH1, JUP, KALRN, KAT6B, KCNC4, KCND1, KCND2, KCNJ11, KCNJ12, KCNJ14, KCNJ8, KCNK15, KDM5A, KDM5B, KDM5D, KIF1B, KIF21B, KIF2C, KIF5B, KIF5C, KRAS, KRT13, KRT14, KRT15, KRT16, KRT17, KRT2, KRT4, KRT5, KRT6A, KRT8, LAMA1, LAMB2, LDLR, LGI2, LGI4, LIMS1, LMNB1, LMNB2, LRP8, LTF, MAGT1, MAP4K4, MAPRE1, MAPRE3, MASP1, MECOM, MED13, MEF2A, MEF2D, MELTF, MFN1, MID2, MINK1, MRAS, MSN, MTM1, MTMR1, MTMR2, MYH10, MYH11, MYH14, MYH3, MYH7, MYH7B, MYH9, MYL12A, MYL12B, MYL4, MYL5, MYL6, MYL6B, MYL7, MYL9, MYO5B, MYO5C, MYO7B, MYOF, NAPSA, NBEAL1, NDEL1, NDRG2, NDRG3, NDRG4, NDST2, NIPA2, NLGN1, NLGN2, NLGN3, NLGN4Y, NOTCH1, NOTCH2, NOTCH3, NRAS, PACS2, PAK1, PAK2, PANK1, PANK3, PCDH17, PDE4A, PDE4B, PDE8A, PDGFRA, PFN2, PGM5, PHF2, PHIP, PIK3CB, PIK3R1, PIK3R3, PLCB2, PLCB3, PMM1, PNPLA7, PPARA, PPARD, PPP2R1B, PPP2R2A, PPP2R2D, PPP2R5A, PPP2R5B, PPP2R5C, PPP2R5E, PRKAG1, PRKAR1B, PRKG2, PRPH, PRPS2, PRPSAP2, PSEN1, PSEN2, PSPC1, PTPN6, PURB, PURG, PYCR1, RAB27B, RAB8A, RAB8B, RAB9A, RAB9B, RALA, RALB, RAP1A, RAP1B, RAP2A, RAP2B, RAP2C, RASAL2, RDX, REEP2, REEP3, REEP4, ROR1, RPS6KA1, RPS6KA2, RPS6KA4, RPS6KA5, RPS6KA6, RRAS, RRAS2, RRM2, RYR3, SCN3A, SCN7A, SEC23A, SERPINB1, SERPINB6, SERPINB9, SFPQ, SGCD, SGCG, SLC11A1, SLC1A1, SLC1A4, SLC1A5, SLC1A7, SLC20A1, SLC25A13, SLC25A18, SLC25A5, SLC25A6, SLC2A3, SLC2A4, SLC2A5, SLC35A3, SLC39A14, SLC6A1, SLC6A12, SLC6A13, SLC6A6, SLC9A7, SLC9A9, SMAD7, SMARCA2, SNAI1, SNAI3, SNCG, SNTB1, SNTB2, SOX10, SOX8, SOX9, SPRY1, SPTB, SPTBN1, SPTBN4, SPTLC3, STIM2, STX1A, STX2, STX3, STX4, STXBP2, STXBP3, SUCLG2, SYNJ2, TACSTD2, TBL1X, TCIRG1, TFE3, TFEB, TFRC, TGFB1, TGFB2, TGFB3, TGFBR1, THRB, TNNC2, TNNI2, TNNT1, TNNT2, TNNT3, TOR1B, TPM2, TPM3, TPM4, TRIM3, TRPV1, TSPAN6, TUBA1A, TUBA1B, TUBA3D, TUBA4A, TUBB, TUBB2A, TUBB2B, TUBB3, TUBB4A, TUBB4B, TUBB6, TUBG2, TWIST1, UBE2B, UBQLN1, UBQLN4, UCHL3, UPF3A, USP9X, USP9Y, UTRN, VAMP2, VAMP3, VAPA, VIM, WDR45B, WNT2, WNT2B, WNT3, WNT4, WNT5B, ZBTB42, ZDHHC14, ZDHHC18, ZFX, ZFY, ZNF521
Column: mmc2.xlsx-Homology_information-Unnamed_3
Caption: Supplementary data 2

Genes (10): ACTA1, CCNO, CITED2, DNAJC19, HSPB1, PRRT2, SLC25A4, SNAI2, TUBB2A, UBQLN2
Column: mmc6.xlsx-Diseases_information-Table_S5_Transcribed_pseudogenes_Lmm_findings_and_dataset_information; mmc6.xlsx-Diseases_information-Unnamed_1; mmc6.xlsx-pairs_of_causal_genes_and_TP-Table_S5_Transcribed_pseudogenes_Lmm_findings_and_dataset_information; mmc6.xlsx-pairs_of_causal_genes_and_TP-Unnamed_1
Caption: Supplementary data 6

Genes (59): ACVRL1, AFG3L2, AKT1, APC, ARID1A, ATXN10, B4GALT1, BRAF, CDC73, CDKN1B, COQ2, DEPDC5, DICER1, DMPK, DYNC1H1, EP300, ERBB2, FDPS, FGFR2, GFI1B, HCCS, HCFC1, HDAC8, JAK2, KDM5C, MAN1B1, MAP2K1, MAP2K2, MAP3K1, MARS1, MED23, MOGS, NPRL2, NPRL3, PAFAH1B1, PDSS2, PHF8, PIK3CA, PMVK, POLR3A, POLR3B, PPP2R1A, PRKAR1A, RPL10, RPL5, RPS28, SEC23B, SLC33A1, SLC35A1, SMARCA4, SMARCB1, TAF1, TAF2, TBL1XR1, TRAPPC11, TSC1, TSC2, TTI2, TUBB
Column: mmc7.xlsx-Disease_table_of_negative_GI-Table_S6_Genetic_interactots_Lmm_findings_and_dataset_information; mmc7.xlsx-Negative_GIs_pairs-Table_S6_Genetic_interactots_Lmm_findings_and_dataset_information
Caption: Supplementary data 7

Genes (58): ACVRL1, AFG3L2, AKT1, APC, ARID1A, ATXN10, B4GALT1, BRAF, CDC73, CDKN1B, COQ2, DEPDC5, DICER1, DMPK, DYNC1H1, EP300, ERBB2, FDPS, FGFR2, GFI1B, HCCS, HCFC1, HDAC8, JAK2, KDM5C, MAN1B1, MAP2K1, MAP2K2, MAP3K1, MED23, MOGS, NPRL2, NPRL3, PAFAH1B1, PDSS2, PHF8, PIK3CA, PMVK, POLR3A, POLR3B, PPP2R1A, PRKAR1A, RPL10, RPL5, RPS28, SEC23B, SLC33A1, SLC35A1, SMARCA4, SMARCB1, TAF1, TAF2, TBL1XR1, TRAPPC11, TSC1, TSC2, TTI2, TUBB
Column: mmc7.xlsx-Disease_table_of_negative_GI-Unnamed_1; mmc7.xlsx-Negative_GIs_pairs-Unnamed_1
Caption: Supplementary data 7

Genes (46): AFG3L2, AKT1, ATXN10, B4GALT1, BRAF, CASK, CDC73, COQ2, DEPDC5, DICER1, DNMT1, ELP1, EP300, ERBB2, ERBB4, FDPS, GFI1B, HCCS, HCFC1, HDAC8, MAN1B1, MARS1, MASP2, MOGS, NPRL2, NPRL3, NTRK1, PAFAH1B1, POLR3A, POLR3B, PPP2R1A, PRKAR1A, RAD51, RPL10, RPL11, RPL5, SEC23B, SLC33A1, TAF1, TAF2, TBL1XR1, TRAPPC11, TSC1, TSC2, TTI2, TUBB
Column: mmc7.xlsx-Disease_table_of_positive_GIs-Table_S6_Genetic_interactots_Lmm_findings_and_dataset_information; mmc7.xlsx-Positive_GIs_pairs-Table_S6_Genetic_interactots_Lmm_findings_and_dataset_information
Caption: Supplementary data 7

Genes (45): AFG3L2, AKT1, ATXN10, B4GALT1, BRAF, CASK, CDC73, COQ2, DEPDC5, DICER1, DNMT1, ELP1, EP300, ERBB2, ERBB4, FDPS, GFI1B, HCCS, HCFC1, HDAC8, MAN1B1, MASP2, MOGS, NPRL2, NPRL3, NTRK1, PAFAH1B1, POLR3A, POLR3B, PPP2R1A, PRKAR1A, RAD51, RPL10, RPL11, RPL5, SEC23B, SLC33A1, TAF1, TAF2, TBL1XR1, TRAPPC11, TSC1, TSC2, TTI2, TUBB
Column: mmc7.xlsx-Disease_table_of_positive_GIs-Unnamed_1; mmc7.xlsx-Positive_GIs_pairs-Unnamed_1
Caption: Supplementary data 7

Genes (50): AFG3L2, AMHR2, AURKA, B4GALT3, CDK9, CHEK1, DYNC1H1, FGFR2, GINS4, HCCS, HUS1, KDM1A, LEO1, MAP2K7, MAP3K1, MBD1, MED1, MED9, MICOS10, MOGS, PAFAH1B1, PIK3CB, PIK3R1, PMVK, POLR3A, POLR3B, PPP2R1A, PSMD6, RAB1A, RPL10, RPS28, RRM2, SAR1A, SEC24A, SLC39A7, SMARCB1, SNRPG, TAF1, TAF2, TIPIN, TK1, TOP1, TRAPPC12, TSC2, TTI2, TUBB, UBE2J1, UBE2M, VHL, VPS72
Column: mmc7.xlsx-Negative_GIs_pairs-Unnamed_2; mmc7.xlsx-Negative_GIs_pairs-Unnamed_3
Caption: Supplementary data 7

Genes (37): CDK12, COXFA4L2, ELP1, FDPS, FH, GFI1B, GRM2, MASP2, MED14, NDUFA9, NTRK1, PIK3CA, PPCS, PSMD12, PTEN, PTTG1, RABGEF1, RPL35, RTF1, SCYL1, SLC16A8, SLC30A5, SLC39A3, SLC39A7, SLC5A5, SNAPC1, SPHK2, TRA2B, TRAPPC12, TRAPPC2L, UBA2, UBE2M, VPS45, VPS53, WDR7, YTHDC1, ZNHIT6
Column: mmc7.xlsx-Positive_GIs_pairs-Unnamed_2; mmc7.xlsx-Positive_GIs_pairs-Unnamed_3
Caption: Supplementary data 7

Genes (135): ABCA1, ABHD16A, ACP2, ADCY5, AGBL2, AIF1, ALDH1A2, ARFGAP2, ARHGAP1, ATG4C, ATP6V1G2, BIN1, BRD2, C2CD4A, C4A, C4B, CAMK2B, CDKN2A, CDKN2B, CELF1, CELSR2, CILP2, CLIC1, CRY2, DDAH2, DDX39B, DGKD, DNM2, DOCK7, DPEP2, EHMT2, ELAPOR1, EML2, ESRP2, FADS1, FADS2, FADS3, FN3K, FN3KRP, FNDC4, FZD9, GFOD2, GPSM1, GPX1, GRB7, HAPLN4, HIPK1, HK1, HLA-B, HLA-C, HLA-DOA, HLA-DOB, HLA-DQA1, HLA-DQB1, HLA-DQB2, HLA-DRB1, HNF4A, HP, HPR, HSPA1A, HSPA1B, HSPA1L, IKZF3, ILF3, IP6K1, JAK2, LCAT, LDLR, LIPC, LIPG, LPAR2, LPIN3, LPL, MAGI3, MARK4, MICB, MMP9, MST1, MT1X, MYBPC3, MYL7, MYO5B, NKD1, NR1H3, NRBP1, ORMDL3, P4HA2, PACSIN3, PAFAH1B2, PARD6A, PBX4, PHTF1, PLA2G15, PLCG1, POU5F1, PSMB10, PSMB8, PSMB9, PSMC3, RAB3IL1, RAB40B, RANBP10, RFXANK, RHOA, RSBN1, SIDT2, SLC12A4, SLC22A1, SLC22A4, SLC22A5, SLC30A3, SLC44A4, SLC5A6, SLC7A6, SMARCA4, SPI1, TAGLN, TCF7L2, TH, TM6SF2, TMED1, TOMM40, TOP1, TRAPPC6A, TRIB1, TRIM54, TSSK6, USP4, VARS1, YIPF2, ZKSCAN4, ZNF14, ZNF165, ZNF300, ZSCAN16
Column: mmc4.xlsx-GWAS_results-Table_S3_LMM_findings_for_candidate_genes_assoiated_with_complex_trait_and_their_paralogs; mmc4.xlsx-GWAS_results-Unnamed_1
Caption: Supplementary data 4

Genes (178): ABCA4, ABCA7, ABHD16B, ACP3, ADCY6, AGBL3, AIF1L, ALDH1A1, ALDH1A3, AMPH, ANKRA2, ARFGAP3, ARHGAP8, ATG4D, ATP6V1G1, BRD3, C2CD4B, C4A, C4B, CAMK2D, CAMK2G, CDKN2A, CDKN2B, CELF2, CELF5, CELSR1, CELSR3, CILP, CLIC4, CRY1, DDAH1, DDX39A, DGKH, DNM1, DNM3, DOCK6, DOCK8, DPEP3, EHMT1, ELAPOR2, EML1, EML4, ESRP1, FADS1, FADS2, FADS3, FN3K, FN3KRP, FNDC5, FZD10, FZD4, GFOD1, GPSM2, GPX2, GRB10, GRB14, HAPLN1, HAPLN3, HGF, HIPK2, HIPK3, HK2, HKDC1, HLA-A, HLA-B, HLA-C, HLA-DPA1, HLA-DQA1, HLA-DQA2, HLA-DQB1, HLA-DQB2, HLA-DRB1, HLA-DRB5, HNF4G, HP, HPR, HSPA1A, HSPA1B, HSPA1L, IKZF1, IKZF2, IP6K2, IP6K3, JAK1, JAK3, LCAT, LEF1, LIPC, LIPG, LPAR1, LPAR3, LPIN1, LPIN2, LPL, LRP8, MAGI2, MARK1, MARK3, MICA, MMP2, MT1H, MT2A, MYBPC1, MYBPC2, MYL2, MYL5, MYO5A, MYO5C, NKD2, NR1H2, NRBP2, ORMDL1, ORMDL2, P4HA1, PACSIN1, PACSIN2, PAFAH1B3, PAH, PARD6B, PARD6G, PBX1, PBX3, PHTF2, PLA2G15, PLCG2, POU5F1B, PSMB5, PSMB6, PSMB7, PSMC1, RAB3IP, RAB40A, RAB40AL, RANBP9, RHOB, RHOC, RSBN1L, SIDT1, SLC12A5, SLC12A6, SLC22A3, SLC22A4, SLC22A5, SLC30A2, SLC44A2, SLC44A5, SLC5A12, SLC5A8, SLC7A5, SLC7A7, SMARCA2, SPIB, STRBP, TAGLN2, TAGLN3, TCF7L1, TM6SF1, TMED5, TOMM40L, TOP1MT, TRAPPC6B, TRIB2, TRIB3, TRIM55, TRIM63, TSSK3, USP11, USP15, VARS2, VLDLR, YIPF1, ZKSCAN3, ZNF24, ZNF443, ZNF605, ZNF630, ZNF791, ZSCAN31
Column: mmc4.xlsx-GWAS_results-Unnamed_2; mmc4.xlsx-GWAS_results-Unnamed_3
Caption: Supplementary data 4

Paper: PMC7744645
